Paper: PMC7181648
Gene lists read by software from the paper's tables and supplementary files (Rummagene). Names were converted to human gene symbols, whatever the organism studied; row order is not kept.

Column: 41419_2020_2485_MOESM8_ESM.xlsx-Sheet1-Primers_used_for_qPCR_validation
Caption: Supplementary table1
Genes (12): ALDOA, HK2, LDHA, PDHA1, PDK1, PDP2, PFKFB2, PGK1, PKM, SDHA, SLC2A1, TPI1
